Paper: PMC3865405
Gene lists read by software from the paper's tables and supplementary files (Rummagene). Names were converted to human gene symbols, whatever the organism studied; row order is not kept.

Column: ejhg201376a.nxml--Gene
Genes (12): ASTN2 FSTL4 ERAP1 HOMEZ BCL6B LAMB3 CFAP251 GEN1 KAT6A PLEKHA6 GASK1A NUDT12
